Paper: PMC5614746
Source: Rummagene, which extracts columns of genes from supplementary tables. Genes are given as human symbols even where the study used another organism, and not in the table's order.

Column: bctt-9-537.nxml--Gene_name
Caption: at 24 and/or 48 h: two of them were induced, while 3 were suppressed (**Table 3**)  List of genes up- or downregulated (negative values) by TAM in MCF7, T47D, BT474, and SKBR3 cellsCDKN1CCSF1PGREGFSERPINE1GATA3RARBTWIST1EGFRERBB2GRB7JUNNOTCH1RASSF1SRCVEGFABADCCNE1IGFBP3MUC1
Genes (20): BAD, CCNE1, CDKN1C, CSF1, EGF, EGFR, ERBB2, GATA3, GRB7, IGFBP3, JUN, MUC1, NOTCH1, PGR, RARB, RASSF1, SERPINE1, SRC, TWIST1, VEGFA
